Paper: PMC12620854
Source: Rummagene, which extracts columns of genes from supplementary tables. Genes are given as human symbols even where the study used another organism, and not in the table's order.

Column: IJB-23-4-e4198.nxml-Table_3-Hub
Genes (19): CALR CCT5 CD44 CDKN1A CTNNB1 FLNA FN1 GAPDH GSK3B ICAM1 IQGAP1 SMAD3 SRSF3 STAU1 THBS1 TLN1 TRIM28 TUBB VCP
